Paper: PMC5972004
Source: Rummagene, which extracts columns of genes from supplementary tables. Genes are given as human symbols even where the study used another organism, and not in the table's order.

Column: emss-70782.nxml--a_GWAS
Caption: which 102 derive from the GWAS analysis replicated and meta-analyzed in a total of **3**  Loci validated with PP as primary trait: combined meta-analysis results from (a) GWAS and (b) Exome for the sentinel variantLocuschr1mb9SF3A3RP4-710M16.1-PPAP2BFGGYC2orf43PRKCECEP68TCF7L1FN1GATA2PALLDchr4mb174LHFPL2GJA1ESR1FNDC1THBS2SUGCTSLC20A2TRAPPC9SCAIKIAA1462ARHGAP12PRDM11NOX4CEP164CCDC41RP11-61O1.1VAC14CDH13KIAA0753TP53-SLC2A4KCNH4-HSD17B1PYYMRC2SLC14A2SLC24A3ARVCFXRCC6(b) ExomeCD34ZNF638CRACR2B
Genes (36): LDAH, XRCC6, PALLD, SCAI, NOX4, PYY, CD34, SLC24A3, ZNF638, SUGCT, CDH13, LHFPL2, CEP68, ARVCF, ARHGAP12, MRC2, GJA1, CEP83, VAC14, PRKCE, CEP164, THBS2, SF3A3, FGGY, PRDM11, JCAD, TCF7L1, TRAPPC9, KIAA0753, CRACR2B, FNDC1, ESR1, FN1, SLC14A2, GATA2, SLC20A2

Column: NIHMS70782-supplement-Supplementary_tables.xlsx-ST12-Unnamed_3
Caption: of European ancestry with two seated clinic BP measurements using the Omron HEM-7015IT device (**Supplementary Table 1**)
Genes (13): OR5B12, NFAT5, MECOM, RGL3, NOS3, SETBP1, GOSR2, SH2B3, ADAMTS8, FGF5, EBF1, HOXA3, ADM

Column: NIHMS70782-supplement-Supplementary_tables.xlsx-ST13-Unnamed_1
Caption: of European ancestry with two seated clinic BP measurements using the Omron HEM-7015IT device (**Supplementary Table 1**)
Genes (109): HLA-DQB1, PRKAG1, PRKAG2, CABCOCO1, OSR1, PNPT1, CACNB2, MDM4, NPR1, FGF5, TBX2, RSPO3, CYP2C19, ENPEP, ARHGAP24, MECOM, ADRB1, PSMD5, ZNF101, FBN1, RGL3, PHIP, SH2B3, GOSR2, PLCD3, KCNJ11, PIK3CG, RRP1B, ULK4, ATP2B1, BMAL1, PLEKHA7, RRAS, CDH17, SIPA1, CDK6, OR5B12, SVEP1, CDC25A, CERS5, NOS3, ZC3HC1, PLCE1, NFAT5, HOXA3, ZNF652, STN1, SBNO1, EBF1, CHIC2, IGFBP3, ELAVL3, EHBP1L1, PLEKHG1, AMH, ADM, TNRC6A, CSNK1G3, MYH6, SLC39A8, ABO, INSR, PDE3A, PDE1A, DBH, SETBP1, DOT1L, PRDM6, TRIM36, VCL, GPR20, AGT, KCNK3, PREX1, PROCR, LMO1, NUCB2, FGD5, SULT1C3, PTPMT1, MAP4, HIVEP3, HDAC9, JAG1, SOX6, ADAMTS9, CASZ1, RNF207, HRCT1, HOXB7, CRIP3, ADO, TNRC6B, PRDM16, ZBTB38, PHF19, ZNRF3, HOXC4, UMOD, COL21A1, HFE, SLC22A7, SLC4A7, DPEP1, PABPC4, RBM47, PHACTR1, ADAMTS8, LRRC10B

Column: NIHMS70782-supplement-Supplementary_tables.xlsx-ST15-Unnamed_10
Caption: of European ancestry with two seated clinic BP measurements using the Omron HEM-7015IT device (**Supplementary Table 1**)
Genes (362): ASTL, ATXN2, FES, SGSM3, COX14, TRAF1, PALLD, DBH, CERS5, HRCT1, ZBTB38, ABO, SLC14A2, FBF1, CDH13, SLC39A8, SOX6, CNNM2, DNAJC11, COBLL1, SENP2, CYP11B1, POLR1H, RPRML, STAT5B, MYH6, BMP8A, FGD5, SAPCD1, CTF1, LMO1, MRPL38, NUCB2, SLC22A5, NCR3LG1, RRAS, RNF39, SLC35F1, STN1, PLCE1, RILPL2, MDM4, ARVCF, HOXC4, CYP2C18, AMPD3, MPHOSPH9, OR5B2, PPP2R5E, VAC14, AMOTL2, CABCOCO1, NOX4, CSK, ST7L, GPAT2, MCF2L, PDE10A, SMARCC1, ADAMTS8, AGBL2, OGFOD2, KYAT3, GATA2, CYP2C19, WNT3A, TMEM170A, GPR20, ZNF318, LY6G5B, CASZ1, SPI1, PDE5A, BDNF, GEM, SNF8, SLC4A7, PRKAG1, PROCR, TBX2, IRF5, ESR1, EFR3B, NPR1, BLK, PLEKHG1, ACAP3, PHF19, CRK, SLC22A7, CLDN7, SLC8A1, ABCB9, CLIC1, CMIP, PTPRJ, AGT, UBN1, TMEM161B, CYP1A2, PPP4R3B, MACF1, HRH1, PSMC3, KMT5A, NQO1, CFAP36, ACE, JCAD, TP53, PITPNM2, VARS1, FHL3, IRAK1BP1, FURIN, PLEKHA7, CRACR2B, CD46, CEP85L, ZNRF3, CRIP3, MRAS, PSMD5, ADCY3, HIVEP3, JAG1, TASOR, BAG6, PREX1, RELA, PRDM16, PABPC4, SH2B3, RHOC, MTAP, CDC42BPA, SUGCT, ZC3HC1, SLC20A2, MTCH2, TNRC6B, FBN1, TRPC4AP, MRC2, RBM47, ZBTB48, THBS2, AGMAT, EDEM2, TNS1, FOSL2, EHBP1L1, SULT6B1, FAM180B, CDK6, PIK3C2B, SETD1A, FERMT2, TBXAS1, SULT1C3, DHX30, NPR3, PLCB1, MYH7B, CD151, DPEP1, PRDM6, CCDC66, ATG7, CSPG5, GRIFIN, CASP9, CELA2A, SF3A3, OR2H1, THAP3, PDE1A, ATP2B1, COL21A1, SLC24A3, BMAL1, PRKCE, PRKAG2, PLCD3, NADK, SLC22A4, CEP164, SCAF1, LPXN, HOXB7, RNF207, PYY, PHF23, NUP160, H2AC6, SLC5A11, EBF1, TCF7L1, HEXIM2, DNAJC16, ZNF638, KBTBD4, LSM2, ATP13A1, CPT1C, ARHGAP24, SIPA1, KAT5, CELF1, RYK, ADRB1, PNPT1, ARHGAP12, SH3TC2, FNDC1, C5, HFE, SLC16A1, LSP1, XRCC6, ZFP91, SBF2, CPEB4, DOT1L, ZNF101, HSF2BP, NFAT5, RGL3, GUCY1A1, TBC1D12, KCNJ11, CSNK2B, MECOM, HOXA4, CEP83, GTF2B, CSNK1G3, CLIC4, ACOX1, LHFPL2, LRRC10B, HLA-DQA1, PRDM11, TTLL6, VCL, KCNK3, HECTD4, MAP4, PKN2, HLA-DRA, ADSL, ADRA2B, ICMT, AP3M1, H4C3, TRAPPC9, DNAJC27, GPATCH2, ENPEP, RNASEH2C, KLHL21, LMAN1L, GPD1, HELLS, PKHD1, IGFBP3, RABEPK, HOXA3, PPL, GML, ZNF652, MTRFR, C1orf167, PAX2, CDK2AP1, NOB1, FBXW2, GSS, PDLIM4, UBD, GOSR2, MAPK4, PIGC, FBN2, GNB1, SLC2A4, CCDC141, ULK4, CCNE1, HIPK2, CELA2B, PHF13, PTPMT1, SBNO1, ZFAT, LIMA1, NT5C2, SDCCAG8, ADO, VWA7, CYP11B2, MOV10, SLC39A13, MTHFR, ADK, MFSD6, BTNL2, HEXIM1, ACBD4, SCAI, FBXL19, CFDP1, WNT2B, INTS11, NEMP2, AMH, ARHGAP42, OR5B12, ELP5, ABCC8, CEBPZ, C22orf31, SVEP1, RAPSN, ABHD17C, MPIG6B, NDUFS3, DUSP2, PODXL, MKLN1, HLA-DQB1, UMOD, DNM3, CEP68, GJA1, H1-6, PPP6C, PRKD3, CEBPZOS, CAPZA1, TFAP2D, KCNH4, ELAVL3, TNRC6A, PTPN11, OR5B21, ADAMTS7, PRRC2A, CACNA2D2, ZNF831, NDUFAF7, RRP1B, PHACTR1, FNBP4, NOS3, PHIP, ANKRD36C, INSR, FN1, CYP17A1, CACNB2, CLCN6

Column: NIHMS70782-supplement-Supplementary_tables.xlsx-ST16-Unnamed_8
Caption: of European ancestry with two seated clinic BP measurements using the Omron HEM-7015IT device (**Supplementary Table 1**)
Genes (175): CCNYL1, ZFAT, THBS2, KIF5B, MRAS, TRIM43, CR1L, MME, PABPC1, MCF2L, NME9, VAC14, FNDC1, CELA2A, CRACR2B, FGGY, WNT9A, PLPP3, TFAP2D, ACOX1, SLC8A1, SRRM1, GTF2B, CASP9, CEP164, SF3A3, RUNX3, FBN2, CPEB4, DNAJC27, ADAMTS7, RABEPK, SPSB1, GATA2, C19orf12, TP53, FBXL19, SLC35F1, CYB561, ABHD17C, TRAPPC9, CTF1, FERMT2, STAT5B, GPR149, SLF2, CD34, MFSD6, ARHGEF3, GPATCH2, PAX2, NEMP2, MST1R, NADK, SETD1A, CFDP1, CEP83, LHFPL2, PKHD1, PYY, CACNA2D2, DYSF, CELA2B, CDC42BPA, ACE, AGMAT, CEP68, CYP11B1, TMEM161B, PRDM11, SCAI, EFR3B, ERC2, LDAH, PPL, ARHGAP12, MRPL38, RYK, CCNE1, PDE10A, CEMIP, METTL21A, CCDC141, TCF7L1, PODXL, NPNT, ZEB1, DEFB112, PLCB1, TBXAS1, URI1, PAIP2B, SLC24A3, ITPR2, FBF1, PDE5A, PALLD, GJA1, PITPNM3, SKA1, CDH13, CD151, SUGCT, CRK, PRKD3, C3orf18, TNS1, ARVCF, MYEOV, SSPN, WNT3A, SENP2, FHL3, CD46, TASOR, BDNF, DNAJC16, MRC2, GDF7, SNX31, HIPK2, NOX4, PKN2, CLIC4, SLC20A2, PRKCE, LCTL, SDCCAG8, ESR1, ASTL, KYAT3, BCAR1, PPP6C, STARD7, KCNH4, FOSL2, IGF2BP2, ZNF638, DUSP2, PLB1, MTAP, TMEM170A, SLC35E2B, GML, XRCC6, HSF2, CAMKV, SLC14A2, SLC1A4, FABP2, MCTP2, SV2C, POC5, C5orf47, AMOTL2, MAPK4, CMIP, JCAD, ADCY3, CYP11B2, NAB1, UBN1, QPCT, GPAT2, FN1, LIPH, KIAA0753, HAAO, MKLN1, DNM3, CALML6, ADRA2B, PPP2R5E, CCDC66, GNB1

Column: NIHMS70782-supplement-Supplementary_tables.xlsx-ST16-Unnamed_14
Caption: of European ancestry with two seated clinic BP measurements using the Omron HEM-7015IT device (**Supplementary Table 1**)
Genes (96): MKLN1, SPATA17, ARHGAP12, SLC35E2B, ABHD17C, CRACR2B, NEMP2, CLIC4, FERMT2, SERINC1, SPSB1, TASOR, CDH13, TTN, THBS2, POC5, SLC20A2, ESR1, CMIP, ADCY3, FBF1, DESI1, MME, PPP2R5E, SLC8A1, ACE, SLC14A2, BHLHE41, PYY, PPL, INTS12, CEP164, LCTL, CAMKV, EPAS1, SDCCAG8, PDE10A, DNM3, GTF2B, TFAP2D, CEP68, PRDM11, PAX2, METTL21A, WNT3A, INHBA, ARVCF, TRAPPC9, PKHD1, CELA2B, PLCB1, PRKD3, BDNF, FOSL2, HIPK2, MCF2L, MAPK4, GATA2, CDC42BPA, CRK, RAB5C, PLPP3, VAC14, MRC2, TP53, SCAI, FHL3, C5orf47, TNS1, C3orf18, ZEB2, SNX31, FBN2, MYEOV, LHFPL2, FBXL19, PITPNM3, FN1, SLC24A3, FNDC1, GDF7, HAND2, CCNE1, NOX4, MRAS, NADK, JCAD, ZNF638, TCF7L1, PDE5A, BCAR1, CBR4, RYK, SENP2, MTAP, ADAMTS7

Column: NIHMS70782-supplement-Supplementary_tables.xlsx-ST21-Unnamed_2
Caption: of European ancestry with two seated clinic BP measurements using the Omron HEM-7015IT device (**Supplementary Table 1**)
Genes (11): PLPP3, FNDC1, MTAP, LDAH, ARHGAP12, NOX4, JCAD, LHFPL2, BDNF, TCF7L1, ARVCF

Column: emss-70782.pdf-0-Unnamed_0
Genes (21): FBN2, CRK, ZFAT, CELA2A, FOSL2, SSPN, NPNT, MCF2L, PRKD3, GTF2B, PAX2, PPP2R5E, FERMT2, MKLN1, ABHD17C, ACOX1, HIPK2, RYK, TFAP2D, CFDP1, TMEM161B

Column: emss-70782.pdf-1-Unnamed_0
Genes (25): SLC35F1, FBXL19, SLC8A1, CDC42BPA, PKHD1, POC5, SENP2, SDCCAG8, TNS1, PDE10A, CCDC141, SNX31, NEMP2, PPL, CPEB4, TASOR, PDE5A, WNT3A, ADCY3, ADAMTS7, GPATCH2, CACNA2D2, DNM3, MYEOV, MTAP

Column: emss-70782.pdf-2-Unnamed_0
Genes (6): CCNE1, MRAS, MAPK4, ACE, CMIP, PLCB1

Column: emss-70782.pdf-3-Unnamed_0
Genes (28): FN1, SF3A3, PRKCE, JCAD, ESR1, MRC2, CEP68, SCAI, TCF7L1, KIAA0753, SLC20A2, GATA2, LDAH, NOX4, TRAPPC9, THBS2, SUGCT, CEP164, FGGY, CDH13, CEP83, PYY, GJA1, LHFPL2, PRDM11, PALLD, ARHGAP12, FNDC1

Column: emss-70782.pdf-4-Unnamed_0
Genes (7): ZNF638, ARVCF, XRCC6, CD34, SLC24A3, SLC14A2, CRACR2B
